Paper: PMC6408808
Source: Rummagene, which extracts columns of genes from supplementary tables. Genes are given as human symbols even where the study used another organism, and not in the table's order.

Column: 12979_2019_Article_145.nxml--Upstream_Regulator
Caption: several genes encoding for chemokines, such as Cxcl13 (Fig. 4a; Additional file 3) and Ccl1**2**  Upstream regulators in ileum identified by Ingenuity pathway analysis based on the comparison between Ercc1-/Δ7 mice receiving A. muciniphila supplementation and control miceHMGA1PORSYVN1CFTRARNR1I2BRCA1CTNNB1LEPMAPK14IL10RA
Genes (9): CFTR LEP CTNNB1 AR HMGA1 NR1I2 SYVN1 POR BRCA1
